Source: Rummagene, which extracts columns of genes from supplementary tables. Genes are given as human symbols even where the study used another organism, and not in the table's order.

Genes (8): BRCA2 BARD1 PALB2 MSH3 ATM MSH6 MRE11 FANCA
Column: 12885_2024_Article_11949.nxml-Table_2-Gene

Genes (33): AXIN1 BRAF BMPR1A ALK CHD1 ATRX BLM APC CCNE1 ABL1 CDKN2A BAP1 ARID2 CHEK1 CDK4 BRCA2 ARAF ATM CDK12 BRCA1 BRIP1 CHEK2 ATR BARD1 CDH1 CASP8 CREBBP ARID1A ARID1B CCND1 CDKN1B AXIN2 B2M
Column: 12885_2024_11949_MOESM1_ESM.pdf-0-Gene

Genes (33): ERBB2 FLT1 FGFR4 FANCE EPHA5 ERBB3 FBXW7 ERCC4 FGFR1 FANCI FANCL FLCN EGFR FANCA ERBB4 FANCC ESR1 EPHA3 FGFR3 FGF19 FH FGF3 EZH2 FANCB FGFR2 ERCC2 FANCD2 DNMT3A ERRFI1 ELF3 EPHB1 FGF4 FANCM
Column: 12885_2024_11949_MOESM1_ESM.pdf-1-DDR2

Genes (33): KIT GEN1 GNA11 GNAS MDM4 MAGI2 MAP2K1 MUTYH MLH1 MITF MAP2K4 MSH6 MLH3 MSH2 KDR IDH2 JAK2 JAK3 MSH3 NF1 NBN GNAQ KEAP1 KRAS KDM6A IDH1 MAP2K2 HDAC4 JAK1 MRE11 MTOR MDM2 MET
Column: 12885_2024_11949_MOESM1_ESM.pdf-2-FLT4

Genes (33): PPP2R2A PRKD1 POLD1 PDGFRB PMS2 ROS1 PTEN RNF43 POLE RB1 SDHC PIK3CG RAD51B PIK3R1 PALB2 RET PREX2 RAD51C PBRM1 PDGFRA PTPRD RECQL4 PPM1D RECQL RBM10 RIT1 PARP1 PTPRT SDHB PIK3CA PTPN11 RAD50 PTCH1
Column: 12885_2024_11949_MOESM1_ESM.pdf-3-NRAS

Genes (16): STAG2 SMARCA4 TGFBR1 TP53 SMO STK11 SPTA1 TERT WRN TP53BP1 TSC2 TSC1 TGFBR2 SMARCB1 SOX9 TOP1
Column: 12885_2024_11949_MOESM1_ESM.pdf-4-SMAD4

Paper: PMC10910796
